Source: Rummagene, which extracts columns of genes from supplementary tables. Genes are given as human symbols even where the study used another organism, and not in the table's order.

Genes (103): ACAD9 ADCYAP1R1 ADGRV1 AHRR AQP1 ARRDC3 ASB15 BRD9 CCDC127 CCNO CDC20B CEP72 CETN3 CFAP92 CNBP COPG1 CRHR2 DDX4 DHX29 DPYSL3 EFCC1 EGFR EXOC3 FBLN2 FKBP14 GGCT GHRHR GP9 GPR37 GPX8 GRM7 GZMA HDAC11 HMCES HYAL4 IL31RA IL6ST IQSEC1 IQUB IRX2 IRX4 ISY1 ITPRID1 JAKMIP2 LANCL2 LMOD2 LPCAT1 LRRC14B LYSMD3 MARCOL MBLAC2 MCIDAS MEF2C MINDY4 MRPL36 MTREX MTURN MTUS2 MYT1 NDUFA5 NDUFS6 NEUROD6 NKD2 NOD1 NUP210 PDCD6 PLEKHA8 PLPP1 POLR3G POM121L12 POT1 PPP1R17 PPP2R2B PRR15 RAB43 RAB7A SCGB3A2 SCRN1 SDHA SEC61G SLC12A7 SLC13A1 SLC38A9 SLC6A3 SLC9A3 SPAM1 SPINK1 SPINK14 SPINK5 SPINK6 STK32A TAS2R16 TDRD3 TERT TMEM229A TPPP TRIP13 VOPP1 VSTM2A WASL WIPF3 WNT7A ZNRF2
Column: 12977_2024_635_MOESM8_ESM.pdf-0-Gene

Genes (99): ABHD16B ACP1 ADH5 AFF1 ALKAL2 ATOH8 CAPG CCDC85A CD8A CHRNA4 CYTL1 DNAJC5 DRD5 EEF1A2 EIF4E ELMOD3 EVC EVC2 FAM110C FANCL FNDC11 FSTL5 GGCX GMEB2 HELZ2 HSD17B11 HSD17B13 IMMT ISM1 KCMF1 KCNQ2 KDM3A KLHL8 LIME1 LYAR MAPK10 MAT2A METAP1 MRPL35 MSX1 MTTP MYT1L NAF1 NPY5R NSG1 NUDT9 OPRL1 POLR1A PPDPF PRPF6 PTCD3 PTK6 PXDN REEP1 RETSAT RGS19 RMND5A RNF181 RTEL1 SAMD10 SFTPB SH2D6 SH3YL1 SLC10A6 SLC2A4RG SLC2A9 SNTG2 SOX18 SPTLC3 SRMS ST3GAL5 STK32B STMN3 STX18 TASP1 TCEA2 TCF7L1 TECRL TGOLN2 TKTL2 TMA16 TMEM128 TMEM150A TMEM18 TMSB10 TNFRSF6B TPD52L2 TPO TRABD2A TRIB2 TRMT10A TSPAN5 UCKL1 USP39 VAMP5 VAMP8 VRK2 ZBTB46 ZGPAT
Column: 12977_2024_635_MOESM8_ESM.pdf-1-LKAAERA1

Genes (68): ABCF1 ABHD16A AGER AGPAT1 AIF1 APOM ATAT1 ATF6B ATP6V1G2 BAG6 C2 CCHCR1 CDSN CFB CLIC1 CSNK2B DDAH2 DDR1 DDX39B DHX16 DXO EGFL8 EHMT2 EXOC2 FKBPL FLOT1 GNL1 GPANK1 GPSM3 GTF2H4 HUS1B IER3 LSM2 LST1 LY6G5B LY6G5C LY6G6C MCCD1 MDC1 MPIG6B MRPS18B MSH5 MUC21 MUCL3 NCR3 NELFE NEU1 NFKBIL1 NOTCH4 NRM PBX2 POU5F1 PPP1R10 PPP1R18 PPT2 PRR3 PRRC2A PRRT1 PSORS1C2 RNF5 SAPCD1 SFTA2 SKIC2 SLC44A4 TCF19 TNF TUBB WHR1
Column: 12977_2024_635_MOESM8_ESM.pdf-2-Unnamed_0

Genes (37): ADD1 ASPNAT ATP5ME CFAP99 CPLX1 CTBP1 DGKQ FAM193A FGFR3 FGFRL1 FOXQ1 GAK HAUS3 IDUA LETM1 MAEA MXD4 MYL5 NELFA NSD2 PCGF3 PIGG POLN RNF212 RNF4 SH3BP2 SLBP SLC49A3 SPON2 TACC3 TMEM129 TMEM175 TNIP2 UVSSA WDR1 ZBTB49 ZNF518B
Column: 12977_2024_635_MOESM8_ESM.pdf-2-TRNAK-CUU

Genes (11): ABI1 ACBD5 ANKRD26 APBB1IP GAD2 ITGA8 MASTL MINDY3 MYO3A PDSS1 PTCHD3
Column: 12977_2024_635_MOESM8_ESM.pdf-3-Unnamed_0

Genes (96): ABHD17C ACAT2 ACSBG1 ADAMTS7 AGPAT4 ARNT2 ATP10A ATXN3 BMP5 CALM1 CATSPERB CCDC88C CEMIP CEP162 CFAP161 CHRNA3 CHRNA5 CHRNB4 COL19A1 CPSF2 CTSH DGLUCY DNAJA4 DYNLT1 ELOVL4 ESR1 EZR FAM171A1 FBLN5 FBXO5 FNDC1 GABRA5 GABRB3 GABRG3 GFRAL GPR68 HCRTR2 HMGCLL1 HMGN3 HYKK IDH3A IGF2R IL16 IREB2 KCNK13 LCA5 LMBRD1 MAP3K4 MAS1 MESD MORF4L1 MRPL18 MTRF1L MYCT1 NDUFB1 NRDE2 NT5E PHIP PLG PNLDC1 PPP4R3A PSMA4 PSMC1 QKI RASGRF1 RGS17 RPS6KA5 RSPH3 SH2D7 SH3BGRL2 SKIC8 SLC22A1 SLC22A3 SLC24A4 SNX14 SOD2 STARD5 SYNCRIP SYNE1 SYTL3 TAGAP TBC1D2B TBX18 TC2N TCP1 TLNRD1 TMC3 TMEM181 TRIP11 TTC7B TTK VARS2 VIP VWA7 WTAP ZBTB12
Column: 12977_2024_635_MOESM8_ESM.pdf-3-VARS

Genes (105): ABHD5 ABI3BP ACAD11 ACP3 ADGRG7 ADGRL2 ANKRD13C ANKRD28 ANO10 ANO9 AQP2 AQP5 AQP6 ARHGAP12 ARHGAP42 ASIC1 ATF1 BCDIN3D BET1L BFSP2 BTD C8A C8B CAPN7 CCDC7 CCDC91 CDV3 CERS5 CIMAP1A CMSS1 COL6A3 COL8A1 COLQ COPS8 CTH DAZL DIP2B DNAJC13 DPH3 EAF1 EPC1 ERGIC2 FAIM2 FAM186A FAR2 FILIP1L FMNL3 FYB2 GALNT15 GPD1 HACL1 KIF5B LARP4 LIMA1 LRRC40 LRRC7 LRRFIP1 METTL6 MLPH MUC2 MUC5B NCKAP5L NIT2 NLRP6 NPHP3 NRP1 OVCH1 OXNAD1 PGGHG PGR PLCL2 PLPP3 PRKAA2 PRLH PTGER3 RAB17 RAB6B RACGAP1 RAMP1 RBM44 RFTN1 RIC8A SCGB1C1 SH3BP5 SIRT3 SLCO2A1 SMARCD1 SRPRB SRSF11 TBC1D23 TCAIM TFG THRB TMBIM6 TMEM108 TMEM45A TMTC1 TOLLIP TOMM70 TOPAZ1 TOPBP1 YME1L1 ZNF35 ZNF445 ZRANB2
Column: 12977_2024_635_MOESM8_ESM.pdf-4-RAB18

Genes (32): AKNA ALAD ALDH1A1 AMBP ANXA1 ATP6V1G1 BSPRY CDC26 CEMIP2 COL27A1 FKBP15 GDA HDHD3 INIP KIAA1958 KIF12 ORM2 POLE3 PRPF4 RGS3 RNF183 SLC31A1 SLC31A2 SLC46A2 SNX30 TEX48 TMC1 TMEM268 TRPM3 WDR31 WHRN ZFAND5
Column: 12977_2024_635_MOESM8_ESM.pdf-5-Unnamed_0

Genes (77): ABHD17B ACAA2 ACTN2 B3GALNT2 CDH7 CDHR5 CEND1 CFAP53 CHID1 CRACR2B CTSD CXXC1 DEAF1 DRD4 DUSP8 DYM EDARADD ELAC1 EPS8L2 ERO1B GATD1 GNG4 GPR137B HEATR1 HRAS IFITM10 IFITM5 IRF7 LGALS8 LIPG LMNTD2 LRRC56 LSP1 LYST MAPK4 MBD1 ME2 MOB2 MRO MRPL23 MTR MYO5B NID1 PANO1 PHRF1 PIDD1 PIK3C3 PKP3 PNPLA2 POLR2L PTDSS2 RASSF7 RNH1 RPL17 RPLP2 RYR2 SCT SERPINB10 SERPINB11 SERPINB12 SERPINB13 SERPINB2 SERPINB3 SERPINB5 SERPINB7 SIGIRR SKA1 SLC25A22 SMAD4 SMAD7 SYT8 TALDO1 TMEM80 TNNI2 TNNT3 TSPAN4 ZWINT
Column: 12977_2024_635_MOESM8_ESM.pdf-5-BRSK2

Genes (101): ABCC11 ABCC12 ACBD4 ADAM11 ADAMTS13 ADAMTSL2 AGPAT2 AKNA AMBP ARHGAP27 ATP6V1G1 BRD3 C1QL1 CACFD1 CAMSAP1 CARD9 CBLN1 CCDC187 CCDC43 CCNE1 COL27A1 CRHR1 DBF4B DBH DCAKD DIPK1B DNAAF19 DNLZ EFTUD2 EGFL7 ENTR1 FAM163B FAM171A2 FMNL1 FZD2 GFAP GJC1 GLT6D1 GOSR2 GPATCH8 GPSM1 GRN HEXIM1 HIGD1B INPP5E ITGA2B KANSL1 KCNT1 KIF12 KIF18B LCN9 LHX3 LONP2 LYZL6 MAP3K14 MAPT MED22 MEIOC MYMK N4BP1 NACC2 NMT1 NOTCH1 NSF ORM2 PLCD3 PLEKHM1 PMPCA POP4 QSOX2 REXO4 RPL7A RPRML RXRA SARDH SEC16A SIAH1 SLC25A39 SLC2A6 SNAPC4 SOHLH1 SPATA32 SPPL2C STKLD1 SURF2 SURF4 SURF6 TEX48 TMEM250 TMEM268 TNC TNFSF15 TNFSF8 URI1 VSTM2B WHRN WNT3 WNT9B ZNF423 ZNF618 ZNF883
Column: 12977_2024_635_MOESM8_ESM.pdf-6-ZFP37

Genes (12): ADHFE1 COPS5 CRH CSPP1 HEY1 MYBL1 PPP1R42 SGK3 STMN2 TCF24 TRIM55 VCPIP1
Column: 12977_2024_635_MOESM8_ESM.pdf-7-NC_018737

Genes (82): BAIAP2L1 BHLHA15 BRI3 BTG2 CENPL CHI3L1 CHIT1 CHML CIBAR2 CNTN2 COTL1 CRISPLD2 DARS2 DNAAF5 DSTYK ETNK2 EXO1 FAM20C FH FMOD GET4 GINS2 GLRX2 GOLT1A GPA33 GPER1 GPR146 GPR52 ILDR2 KIAA0040 KIAA0513 KISS1 KLHL20 KMO LAX1 LMTK2 LRRN2 MAEL MDM4 MRPS14 MYBPH MYOG NFASC NPTX2 OPN3 OPTC PDGFA PLEKHA6 POGK PPFIA4 PPP1R15B PRELP PRKAR1B RABGAP1L RBBP5 RC3H1 REN RGS1 RGS13 RGS18 RGS2 RGS7 RO60 SERPINC1 SMURF1 SNRPE SOX13 SUN1 TADA1 TECPR1 TMCC2 TMEM130 TMEM81 TNN TRRAP UCHL5 WDR64 ZBED6 ZBTB37 ZC3H11A ZDHHC7 ZFAND2A
Column: 12977_2024_635_MOESM8_ESM.pdf-7-12

Genes (8): ADAP1 ADORA1 BECN2 CACYBP CALN1 CCZ1 CDC73 FMN2
Column: 12977_2024_635_MOESM8_ESM.pdf-7-TLDC1

Genes (60): ADCK5 ARHGAP39 BOP1 CATSPERQ CCDC166 COMMD5 CPSF1 DGAT1 EEF1D EPPK1 EXOSC4 FBXL6 FOXH1 GFUS GPAA1 GPT GRINA GSDMD HGH1 HSF1 IQANK1 KIFC2 LRRC14 LRRC24 MAF1 MAFA MAPK15 MROH1 MROH6 NAPRT NRBP2 OPLAH PARP10 PLEC PPP1R16A PUF60 PYCR3 RECQL4 RPL8 SACK1H SCRIB SCRT1 SCX SHARPIN SLC33A2 SLC39A4 SLC52A2 SPATC1 TIGD5 TONSL VPS28 WDR97 ZC3H3 ZFTRAF1 ZNF16 ZNF250 ZNF34 ZNF517 ZNF623 ZNF7
Column: 12977_2024_635_MOESM8_ESM.pdf-8-MRPS28

Paper: PMC10863107
